Paper: PMC12284186 (part 3 of 3)
Source: Rummagene, which extracts columns of genes from supplementary tables. Genes are given as human symbols even where the study used another organism, and not in the table's order.

Column: 41467_2025_62135_MOESM4_ESM.xlsx-Fig_6b-Unnamed_49
Genes (1608): IDE, GLG1, ACTB, PSMA3, MSH2, MTCH2, ANXA3, DPM1, RPS16, CORO7, DDT, PSMA6, RPL13, PDE4DIP, NUP155, NCLN, EIF5A, NSFL1C, HDAC1, PSMD3, SYNE2, ARHGDIA, PDLIM5, HADHB, SART3, SUGT1, UBA1, SDHD, RAD50, SCIN, MOGS, TXN2, PKM, AP1B1, WDFY1, HK1, CAV1, P4HB, CWF19L1, SEC61A1, FN1, VDAC3, PFDN1, ATP5F1B, PSMB2, DDX6, NANS, PARP4, CNP, UGGT2, NUTF2, ALDH1A1, TNPO1, VAPB, CLDN1, TUBA1A, MGST1, ECH1, PARVA, MYOF, ARL8A, MAGOH, MGMT, NIPSNAP2, RPL36, SLC25A1, AKR1A1, RFC3, SCP2, NAPA, MVP, KRT6B, GSR, GARS1, NOP2, HSD17B12, FKBP9, PRPS2, RPL27, CTSZ, PEA15, OTUB1, GOT1, GALE, PSMC2, CACYBP, CYB5B, CORO1B, NDUFS3, PSMB6, RPS4X, ALDH2, MATR3, SMC3, SNRNP70, PUF60, AP2M1, SUCLG2, GOLT1B, COX6B1, PSMD11, BZW2, TSLIG3A, CCT7, AP3B1, NCBP1, LDHB, ATP6V1A, OSBPL9, FLG2, PCBP2, RO60, DNM1L, EIF3B, PAPSS1, ERO1A, RPS6KA2, CAV2, PSMB1, NAXE, ANP32A, KRT1, SUB1, GNE, CLIC1, POLR1F, PDIA3, CALR, EIF4H, SEPTIN11, ASAP1, PGRMC1, RGPD1, ATP1B3, UQCRC2, ATP5ME, TUBA1B, NDUFB3, ACTN4, GGTLC3, PSMD14, EIF2S3, FAHD1, PDIA5, HACL2, LAMP1, ATP5PB, PLPBP, LAMP2, ILF2, UBR4, TXNDC5, CSE1L, CAPZA2, TBCA, SPG21, RPL4, SCRN1, GLUL, AP2A2, YARS1, IDH1, MCM6, FLNC, BLVRA, RPS8, ATP1A1, CD81, PPIF, CPNE3, HMGB1, COPB1, KRT9, PPP1R7, CRABP2, RPS10, COPZ1, TRIP6, TNFAIP2, MLEC, USP14, RASA1, RPL11, HNRNPC, RPE, PAICS, ARHGAP1, FASN, MT-ATP6, AP2A1, ATP5PD, DNAJA1, PGRMC2, MRPL41, SLC3A2, NDUFB4, HGD, VCL, TMEM33, RTN4, NDUFA10, FLNA, PSMD4, RAB13, COPS5, H2BC18, CCT4, SMC2, NXN, MRPL23, MPST, SGSH, VARS1, GFM1, OSTC, SLC1A5, ECHS1, HNRNPUL1, RALYL, EFTUD2, PAFAH1B3, CDK1, RPL24, THOP1, CS, ENO3, H2AC20, RPL15, PSMD12, LYPLA1, TPD52L2, NIT2, NPLOC4, EIF3F, ETFA, MSH6, CARS2, UBA6, FUCA2, ACTR1A, TUBAL3, STAT6, CDC42, PPP1CB, PFKL, ERAP1, TPM1, AP2B1, ASH2L, HLA-A, RPS6, TWSG1, RRAS2, LMNA, GRHPR, LOXL2, EHD1, RRM2, TPI1, OAT, PDPR, MRPL49, NT5C2, OCIAD2, TJP2, RHOC, TFG, DSTN, RPS12, SEPHS1, DTYMK, TALDO1, EHD3, FSCN1, PUDP, NDUFV1, FAT4, PTBP1, RPA3, TMEM43, METAP1, GRB2, ATP5MF, GBA1, BPNT1, MMS19, RAP1B, IVD, PSMD2, FKBP4, GNAI2, NAMPT, ZC3HAV1, MEAK7, ALDOA, PSMG3, GNB4, CLASP1, NPM1, RTCB, SNRNP200, CASP3, AGFG1, FABP5, PARK7, PRKAA1, GLB1, RAB11A, MYH10, SCLY, RRBP1, PGAM1, S100A11, HBB, RPL18A, CARHSP1, ROCK2, HSPA9, PDLIM7, SEC22B, VDAC2, ATAD3A, NAA15, ADAR, HBE1, UROD, KRT18, RPL23, SMARCC2, PSMB9, RMDN1, PFAS, LTA4H, IDH3A, PITRM1, FABP3, PGK1, GTPBP4, PTPN14, LGALS3BP, SRSF9, AK2, ALCAM, TUBB3, KTN1, GART, LYPLAL1, PLOD3, CAND1, ATP5F1C, RPL5, PYCR2, KIRREL1, LRBA, TIAL1, SNRPB, EIF2S2, RAE1, NDUFC2-KCTD14, GNAS, RPS25, PFKM, RPS7, RPL13A, CORO1C, RPLP1, TOLLIP, LDHA, TRIM28, MOV10, DHX15, CBR3, VASP, ARL1, FDXR, ARPC5L, TMEM263, PSMB3, MTHFD1, NDUFB10, CLTA, PPIA, P4HA1, PRKRA, PSMA4, CTSD, DIABLO, HSPA12A, SF3A1, GLUD1, PON2, PNP, TFCP2, ATP1B1, KRT2, NUDT5, RAB29, DLG1, CRK, SBDS, CYSTM1, MSN, VPS35, L1CAM, TMED10, ISG15, RRAGB, DLST, NHP2, SSR4, RPS9, AKR1C2, ABCD3, VPS26A, VDAC1, PHGDH, SYNCRIP, ADPGK, UBE2A, CDCP1, KARS1, MYL6B, KRT16, COLGALT1, OLA1, RPL35A, ACTN1, CUL3, DHX36, HSPA4L, HADHA, UBA52, NME1, FUCA1, HNRNPA2B1, MYBBP1A, AP3M2, RAB3D, GPI, TUBA1C, ACP1, HDAC2, ENPP4, PSMA2, RAB38, TUFM, NPC1, PIR, CAPNS1, TRIP10, PSMB4, FH, LTF, NAA25, RPN2, FKBP3, NQO1, HNRNPDL, CANX, EIF3A, NMI, MDH1, LAP3, ENAH, GLOD4, MYG1, WASHC5, RPS5, RAB14, DDX21, MYH9, NUMA1, CKB, RAP1GDS1, PSAT1, S100A10, FKBP8, SCPEP1, H2AZ2, TOP2A, TPT1, COPE, TPM3, XRCC5, EZR, NSF, ARF3, CBR1, GAA, HSD17B10, SF3A3, DHCR24, ANXA5, MYL12B, NPC2, SRSF1, IPO5, CSNK2B, TRMT61B, BAG6, TMEM109, COTL1, TBCD, ABHD10, SLC25A3, SYPL1, PTTG1IP, LRRC59, CNPY2, NARS1, RBM39, ACLY, PGD, USP9Y, F2, UFD1, ACTR3, PRKCSH, COL8A1, GLRX3, DCTD, TOP1, RPS3A, RAI14, KPNB1, HNRNPD, EPRS1, MYO1B, DLD, NNMT, PYCR1, UPF1, LPCAT1, VIM, PABPC4, DAP3, SH3BGRL, NUP205, ARCN1, PAFAH1B1, PRPF40A, SSBP1, PEPD, RUVBL1, FLII, ATP6V1B2, PGP, TST, CTSB, SF3B3, VBP1, PPP2CA, PGM3, GDI1, AIMP1, GTF2I, LARS1, NUDC, ARL3, SERPINC1, CAPZB, APMAP, SNRPD2, BYSL, QNG1, SARS1, HSPD1, GANAB, EIF3I, ALDH9A1, RPL28, TWF1, ARPC2, DYNC1I2, MRPL4, SLC25A5, MGST3, TKT, CCT8, RAB9A, M6PR, SPR, PRPF19, MANF, BSG, SEC31A, TSLIG3B, RNH1, ASAH1, ETFB, IGF2R, RPS11, LSM2, ANXA6, EIF5B, YTHDF3, HMGCL, UBE2I, SERPINF2, ACSL3, DCTN5, MRPL38, OGDHL, TUBA4A, TAGLN3, DNAJA2, HSP90AA1, CD59, CMAS, CYFIP2, ACBD3, RPIA, INF2, HNRNPH3, SERPINH1, STRAP, DPP7, G6PD, RALY, WDR77, TMED9, SEC23IP, LGALS1, DDX5, CUL5, C4A, RPL23A, CFL1, SPCS2, ADK, HSD17B4, NUP133, NDUFB5, MYO6, FERMT2, IGFBP7, GAPDH, NUP43, FNTA, SRP68, CAP1, METTL3, ATG7, ACO2, DNM2, ACSF2, CPNE2, IMMT, CCT3, RPL10A, AFG2A, GLTP, COPS3, RUVBL2, EEF1D, YWHAH, WDR12, ERLIN2, HSPA8, RBM34, GFPT1, PTGIS, RAB10, STEAP3, NACA, CHCHD2, CCAR2, DYNC1H1, KRT14, PA2G4, TXNRD1, EIF3M, RPS15A, SUPT16H, SFXN3, U2SURP, PFKP, SFPQ, ARHGEF2, TP53BP1, SNRPD3, PSPC1, AIMP2, TPM4, PRDX3, ALDH1B1, IL18, NAGK, PSME2, CRYZ, TARS1, NUP93, APEX1, RAB32, ABCE1, EIF3G, ALDH4A1, DGKA, ELAVL1, VPS29, EPHA2, DNAJC13, TGM2, FBL, SAMHD1, ASPH, SAMM50, LMNB1, MRPL19, RTRAF, GGCT, TSR1, RTCA, YBX3, DNAJB11, PACSIN2, PTP4A2, TBC1D15, TARS2, IQGAP1, PDXK, SMC4, CYRIA, COPS4, HDGF, ALB, TBCE, XPNPEP1, PRKAG1, LYPLA2, GLS, TCP1, TRAF2, POP1, PSMA1, ATP5F1A, RAB1A, CTTN, PRXL2A, EIF3D, COX5A, MCM3, WDR1, NUDT21, HSP90B1, FASTKD4, HPRT1, MACF1, CSTB, HLA-B, UMPS, BAZ1B, PCCA, ESD, QARS1, MRPL9, ITGB3, IER3IP1, HNRNPAB, RALA, IKBIP, GAR1, RPS3, CARS1, RPS20, PGAM5, BAX, POR, RAB8A, ECHDC1, DERA, MRPS27, JUP, SRSF7, PDHA1, CHCHD3, ANXA4, CDC37, SAR1A, SLC25A6, PSMD9, ARF4, PSMD6, RAC1, ADSL, XPO6, ACTR10, NONO, PITPNB, FMNL3, LONP1, PNPT1, DPYSL2, NAP1L4, EEF1G, TUBB4B, STK39, RPS14, PCNA, PSMB8, FAM120A, LNPEP, LMAN2, NDUFA6, CHP1, ARMC10, SF3B2, TMED7, ELOC, FGF2, PYGB, GPS1, MTPN, MEMO1, CNOT9, KRAS, TAOK1, DYSF, SNRPE, KRT80, NDUFA5, NHLRC2, TFRC, PSME3, LAMTOR2, LGALS3, FLNB, MT-CO2, STAU1, GORASP2, RPS21, NEK9, LAMC1, ALK, SPTAN1, PI4K2A, LMNB2, PKN2, PPP2R5E, UBQLN2, HSPA6, GOT2, TLN1, TMEM256, MGLL, GSN, CNOT1, RPL17, RBM4B, LIPA, RPL3, NDUFS1, PDHB, CUL2, KRT5, PSMB5, RAB6B, LOC102724197, ARPC3, CYCS, GLRX, PPP2R2C, SF3B4, IFI35, YWHAQ, RPS24, EEA1, SEC13, ATIC, RPSA, SUN2, PLEC, SCRN2, MTREX, ETHE1, ARFGEF1, EGFR, RPA2, KIF5B, RPS19, EPHX1, UCHL3, CLTC, DECR1, PYGL, NDUFA9, ADSS2, RBBP4, TSN, FARP1, AARS1, FXN, CAPZA1, RHOB, RAB7A, TRAP1, POGLUT2, AKR7A2, GLYR1, RRP12, GPX1, PGLS, DDX23, APRT, MOB1B, NUP98, NIT1, HSPH1, INTS3, PDCD6IP, WDR11, HSP90AB1, TTC1, ENO1, RAB2B, RIDA, UBE2M, HYOU1, SPTLC1, RSL1D1, SEPTIN10, TMX4, UQCR10, PRPF6, EIF4A3, CAVIN1, COX6C, ADH5, COPA, MCM2, RPA1, TAX1BP3, LAMTOR1, HNRNPUL2, SHMT1, CPPED1, ACADM, ISYNA1, RDX, STAT1, FAF2, PGM1, PAIP1, ATP5MG, RAB3GAP2, RPS2, STT3A, PADI3, PSMD1, PPP2R1A, UGDH, P4HA2, IDI1, PTPN1, RAB18, QSOX2, RNPEP, SYNGR2, NIP7, HNRNPM, H1-3, ARPC5, STK25, HNRNPU, TUBB2A, KHSRP, PRPF8, CYFIP1, CNDP2, PCBD1, SUMO4, NIF3L1, GCN1, PDIA4, PPIH, MAP1B, PSMC6, NAGLU, GSTK1, GLA, BLVRB, FARSB, WARS1, PARP1, FASTKD2, TWF2, KRT19, HNRNPA3, GSTO1, SERPINB8, COPG1, PDF, B2M, HARS1, CISD2, RPS13, PFDN2, CTNNA1, ARFGEF2, SURF6, CD82, VAC14, BCAT1, UBE2K, IFT25, HNRNPF, PMM2, SRP9, ERP29, REEP5, NECAP2, DYNC1LI2, FKBP5, MRPL44, HEBP1, HSPA14, PSMD7, MAPRE1, EFHD2, POLDIP2, XRN2, TPR, DDX39B, C3, RACK1, OGFRL1, LBR, PFN2, RPL10, COX4I1, ARPC4, PDCD6, KPNA5, PHB2, DAZAP1, HSPA4, USP22, EIF4G1, ZYX, RTN3, RBMS2, AP1G1, NHLRC3, NEURL4, SSRP1, ENO2, NIBAN2, EIF3CL, NDUFV2, OGDH, SDHB, MARS1, SND1, MYPN, PCYOX1, SCARB2, ANXA11, SFXN1, KRT10, SET, ITPR3, SRRM1, FAHD2A, TRIM25, ACSL4, EPHB2, GPX4, DDX1, PPOX, ABHD14B, TM9SF2, TUBB, NIBAN1, MAT2A, CPNE8, NOMO2, RPN1, EEF1A1, DCPH1, SEPTIN9, GSPT1, SMS, TAP1, LANCL1, KHDRBS1, TMEM65, MAGED2, CAPN1, ALDOC, CSNK2A1, RAB5C, NRDC, HIBADH, EIF3E, ME2, DYNLL2, SPRYD7, RPS26, ACSL1, NUCLEOLIN, DNAJC7, PSAP, PSMC4, UGP2, YWHAZ, UQCRC1, SLC25A11, PCMT1, PFN1, PRMT1, CPOX, PRDX5, TFAM, SEC23A, RPL12, BCAP29, SPARC, MRE11, CTNNB1, TMOD3, UBE2L3, DNAJC10, APBB1IP, APOA1, EHD4, PRKCA, CTSA, SEPTIN7, CBFB, ACADVL, HSPB1, HNRNPL, S100A13, ABTB2, MRPL43, HOGA1, USP5, AHSA1, MRPL37, UAP1, CCT6A, UXS1, LSM12, AKR1B1, RPL7A, TIMM23, TP53I3, NCSTN, CRYM, PWP1, CUL1, DCTPP1, ABCF1, EEF2, SGTA, YBX1, DNPEP, CKAP4, LSM8, USP47, PABPC1, SPTLC2, TRIP12, DHX9, GSTP1, HDLBP, TIMM50, UBA3, ACTA1, CFL2, BUB3, MAT2B, RAC2, GPD2, B4GALT1, NSUN5, PDIA6, PLS3, IPO7, ENOPH1, IQGAP3, FUS, ITGB1, GNS, PSMA5, PLBD2, EEF1E1, PLOD1, TSLIG1, DNAJC8, SRSF8, PSPH, TMEM245, MCM4, SLC25A24, IDH2, LIMS1, XRCC6, RECQL, H3-3A, BCKDK, FUBP1, ACOT7, SPTBN1, IMPA1, NDUFA12, TAB1, SLC2A1, RCC2, HNRNPK, PRR11, HEXA, VPS4B, NDUFS7, AHSG, VAPA, PPA2, SLC25A13, MYDGF, ALDH7A1, PUM3, TXNDC17, PHB1, ATXN10, PDCD11, ITGA1, PPA1, YWHAE, RPL18, ACAD9, NMT1, DDX3X, AGPS, RPL7, MACROH2A1, GMFB, APEH, HNRNPA1, RHOA, CCAR1, RPL6, CTSC, ERP44, COXFA4, GRWD1, ASL, GJC1, MDH2, LAS1L, ARL6IP5, SERPINB6, UBE2NL, SEC23B, PSMC1, CSTF1, HTATIP2, DDAH1, IGF2BP3, RNF213, RPS18, PSMD5, SH3BGRL3, C1QBP, THY1, SHMT2, ILF3, SLFN13, RPL30, NASP, PAPSS2, P3H1, ETNK1, GALNT2, SNRNP40, DCTN2, NIPSNAP1, NLE1, PUS1, NAP1L1, XPO1, DCTN1, DNAJB6, LRPPRC, EIF3H, METAP2, PICALM, TMX3, ANXA2, EIF2S1, NUDCD1, ACTR2, MYL9, DDX42, UGGT1, ACAT2, PLD3, ERGIC1, GLRX5, ANP32B, PDLIM1, EEF1B2, TARDBP, PRDX4, PRDX1, DNMT1, TXN, NCEH1, SCCPDH, MAPK1, ITGA3, AP1M1, MAP1LC3B, CAD, RPL14, UBE2V1, HSPA1B, GLIPR1, SRPRB, ACTBL2, RP2, CRKL, SRSF3, SRI, PPP3CB, CSRP2, DDX47, A2M, ACO1, HSPBP1, PRDX6, ANXA1, SEC24C, XPOT, DDX39A, UBE2N, GLO1, SSB, FTL, CYB5R3, RSU1, PRPF4, EIF4A1, RARS1, SNRPA, UBE3C, GET3, ESYT1, NPEPPS, SRM, DPYSL3, CLIP1, GBP1, SMARCA5, MRPL20, SPCS3, ACOT1, SRP72, IARS2, VAMP1, ACOT9, RAB21, TPK1, FBXO22, SNX9, FAH, PSMD13, MPDU1, FTH1, FHL2, IMPDH2, CCT2, NDUFS2, ANP32E, PEBP1, TOP2B, EIF2B1, GSDME, PMPCB, PTGES2, SEC61G, HEXB, SRGAP1, PTGES3, DARS1, ITGAV, MPRIP, RHEB, CAPG, KIF5A, FAM3C, ERLIN1, PML, PBDC1, SOD2, TMED5, MYO1C, DLAT, SNX2, EIF3L, COX7A2, PPM1G, HSPE1, PLCG1, HUWE1, FKBP10, PALLD, CFAP100, RPP30, CD151, ETF1, PMPCA, EXOSC2, CD9, DNAJB4, PAFAH1B2, CYC1, PPP1CA, LASP1, QPRT, PPP2CB, DDX17, SOD1, SGPL1, PBK, ALDH3A2, UBE2E2, IPO9, CLIC4, PSMA7, PCBP3, LUC7L2, RPLP2, BCCIP, BROX, GGH, GNAI3, CD70, RPS23, PPP4C, RAN, GSS, CLUH, TRIP13, ECI1, PTK2, DUSP3, CALM3, RBM3, PRPSAP1, DOP1B, STRN3, PELP1, GNPNAT1, RPL31, STRN, GBE1, RBBP7, RIPK1, PPIB, TNS3, HAGH, CAT, GPX8, PSME1, SQOR, HNRNPA1L2, NME2, GNPDA1, SNRPD1, PIP, DDX19B, EEF1A2, DPP3, PLEK, SDHA, HNRNPH1, PSMB7, EPDR1, MYL6, USO1, MRPL47, ATP2A2, GNB2, COX5B, VAT1, AHCY, PLIN3, ARPC1B, ATP5MK, SF3B1, MYO1D, CAPRIN1, U2AF2, RAB2A, DCD, GDI2, SLIRP, SERPINE1, CKAP5, NOC3L, ME1, PTPN11, RPL9, GFUS, DDX18, GMPPA, STOML2, NUP210, BCS1L, FDPS, PTPA, H2BC21, SRP54, KRT8, NAGA, KIFBP, NCKAP1, SKP1, STAT3, COPS2, IRF3, ATL3, THBS1, CPSF6, ADAM10, IARS1, RIC8A, AIFM1, TPP1, VCP, FXR1, RPL22, COPS8, PLCB4, BCAP31, ANXA7, EIF5AL1, RCN1, ALDH18A1, RPL21, KPNA2, USP39, DAD1, SNRPA1, MCM5, PSMC3, SLC35B2, RPLP0, LARP1, LACTB2, RANBP1, TPP2, BZW1, PRKDC, ABR, EIF6, TBL2, MAT1A, NDUFB9, BKGD, TAGLN2, COPB2, COMT, PCBP1, CRIP2, SEPTIN2, DDOST, RPL37A, PLOD2, TTLL12, CMBL, TMEM97, OCIAD1, P3H4, CNTNAP1, YWHAB, YWHAG, RBM8A, CTPS1, PON1, RFC4, SDHC, H4C1, HNRNPR, ZC3HAV1L, LCN2, CD44, UBE2Z, EIF3K, SLC25A12, HSPA5, HGS, TUBB6, USP10, STIP1, ELOB, RPL26, TSG101, EDIL3, CSTF3, NT5E, DDB1, TRMT10C, NMT2, IFI16, IPO4, CAPN2, ARF6

Column: 41467_2025_62135_MOESM4_ESM.xlsx-Fig_7d_e_i-Unnamed_11
Genes (1361): ASS1, TMEM98, MLEC, TXNDC17, CHMP2B, IMPDH2, COPS9, MRPS26, TMBIM4, MYL9, ATP5MG, ERGIC3, FNBP1L, NPC2, APOE, PARK7, SLC2A1, ATP5F1E, DPYS, UQCRC1, ZNF706, POLR2I, PPP2CA, ICAM1, SLC12A7, VPS28, SMAD5, C3, CLTRN, DDC, NUBP2, HP1BP3, PHLDA1, ECH1, NME1, COX6B1, GATM, NQO2, LMO7, APEX1, COQ9, GSTP1, MBNL2, ZBTB44, TOR1AIP1, SLC7A7, NDUFB7, PRKRA, CFDP1, HSP90AB1, NEDD8, ADAMTS1, TRAPPC1, CLDN4, WIPI2, H1-2, NOP56, TOMM20, USE1, GADD45GIP1, BTG3, HLA-DRB1, AKR7A3, NARS1, CXCL2, APP, TCP1, UQCR11, NUPR1, TAF7, UBE2L6, LAMTOR4, IL13RA1, BANF1, JUN, SNRPD3, OAZ1, S100A11, TCEAL4, HMOX1, ARGLU1, ZFP36L1, HSPA8, C1D, CLTB, FRMD4B, WIPF2, IPO7, ITGB3BP, MYDGF, ZYX, SARAF, JAK1, HIBCH, NOP10, DMKN, NAA38, ANXA11, TGFBI, SCCPDH, POLR2J3, MT1A, PFKP, SOD2, UAP1, CHPT1, PSMC5, LSM7, MRPS21, HES4, LTBP3, IMP4, HSP90AA1, FAF2, NCOA7, MIEN1, FAM53C, RNMT, PDZD8, DNAJB14, MICOS13, CITED2, BLVRB, ATP13A3, ATP5PD, ETF1, OSMR, CITED4, CHURC1, SNRPD2, XRN2, FBL, SLC4A4, MFF, RPL41, TMOD3, VTI1B, DHRS4L2, FAM89B, IER3, CTNNB1, RBX1, NDUFB11, TMEM220, NDUFB4, HLA-F, CCNL1, CD81, TIMM17B, QDPR, UFL1, SLC35F5, OXA1L, MRPL41, MRPL24, SDHD, PNPLA2, ID2, CETN2, ITGA3, SSRP1, UROS, CPEB4, FAT1, IDS, PKP4, TPD52, FAM20C, CDC42, MME, POLR2G, HSD17B14, RB1, MORN2, TNFAIP3, CD40, KARS1, GNG5, COX8A, BET1, PNRC1, SLC22A5, AOPEP, ZC3H11A, SEC61G, RNF181, IFRD1, C1S, MRPL28, TMEM248, NTPCR, MXI1, CEMIP2, NFKB2, SUN2, HSBP1, MTCH2, ECHS1, AP2M1, ATP5MC3, ACAT1, ADIRF, ZC3H13, TMEM120A, TOB1, ARHGAP24, SLC16A3, HSPA9, MT1F, ZBTB16, AAMDC, HNRNPAB, URI1, TMEM230, ELL2, TES, DNAJC21, ENOSF1, COX5A, NTMT1, SLIRP, RNF213, TMEM141, N4BP2L1, TMEM176B, MRPS6, MRPL20, FOSB, ODC1, MRPL52, ETFRF1, DPY30, HIPK2, ID3, IFITM2, KIF12, MYLIP, NELFE, MET, NUDT14, YME1L1, YAF2, AIFM1, ESYT2, VIM, SF3B6, PPP1R10, ARL6IP5, HAGH, CCL2, PPP1CA, KCMF1, EEF1B2, TIMM13, DYNC1I2, SLC6A13, P3H2, SCAND1, CSNK1D, RSRP1, CDHR5, NOP58, TMSB4X, COX5B, RPSA, TUSC1, NOC2L, HMOX2, CHMP4B, NDUFC1, KLF2, PGAM1, RAC1, OSBPL1A, SPARC, DDX5, EIF4EBP1, RLF, GOLGB1, ECI2, MTHFS, PPIA, MGST2, NUDT4, CEBPB, NDUFA2, AHCYL1, CAMTA1, MAF, CISD3, SYS1, PRDX5, DUSP1, PAX2, PCNP, CCDC6, TNRC6B, LRRC59, SGK1, GGCT, MAFF, SELENOM, UBE2V2, SDC2, IER2, WFDC2, SIGIRR, CISH, ZFAND5, KDSR, ENPP3, STC1, UQCC5, PHLDA2, ECHDC1, WDR45B, COMMD1, CCN1, EFEMP2, LACTB2, C19orf25, FRMD3, TRA2A, TPM3, RPS17, TRIP10, HLA-DPB1, CCT7, BIN1, MAP2K3, RBP5, POFUT4, SREK1, NDUFA8, SPP1, NEDD9, PRRG4, BAG3, SLC40A1, ARID4A, ERO1A, FAM174A, FABP6, GPANK1, TNFRSF12A, MAGT1, HES1, SLC17A3, NNMT, ZNF428, ECHDC2, PFN1, PFDN2, ISCU, KIF5B, SDHB, PPDPF, COXFA4, CFAP36, NFIB, ISCA2, ACMSD, DBI, SERINC3, NR1H4, ACOT13, SUCLG1, PDK1, PDXK, CIB1, TIMP3, CCT6A, DEDD2, ATOX1, ACAA1, HADH, RPL26L1, AP1S1, PRDX1, RIDA, SYNE1, TLR3, TFPI2, TRAPPC2L, HMGCS1, MEPCE, RAD50, TRABD2B, NAT8, FUOM, EIF3L, TSPAN31, RPS21, PLEKHA1, GADD45B, COX7B, AFDN, APRT, PDCD10, GSTA1, UQCRQ, CTNND1, AHNAK2, FHL1, COL27A1, IFNGR2, DNPEP, RBM3, SHC1, GAMT, FAM110C, PRKCSH, QKI, NPTX2, NDUFA1, BOD1, H1-10, PCSK6, AKR1A1, TRIM69, TMEM14A, MRPS2, ATP5MC1, BTN3A2, SCARB2, HMGCL, MRPL34, CRYL1, MYADM, YWHAH, NSD3, HNMT, MTLN, UBE2Q1, ROMO1, MIDEAS, DDX21, NPEPPS, FHL2, CCND3, BHLHE40, OARD1, AKR1C3, KPNA6, FERMT2, SMS, RPL4, MRPL23, MYC, ALDOC, SNAPIN, HLA-E, C14orf119, KLF13, SDF4, MRPS28, GLUD1, ZNF593, DAZAP1, C1orf35, ABRACL, EIF3B, SRP14, TRIB1, DSG2, DYNLT3, BRIX1, LRPPRC, HYI, COL4A1, CELF1, PAM, G0S2, TMEM165, UBL5, FNIP1, SOCS1, ITPKC, PRPF38A, SURF4, FAAP20, ATF6, GBP2, CHID1, PAWR, HTATSF1, TMED7, COX14, COX17, LDHB, MAP3K13, ASXL1, UGT2B7, PELO, SETD3, ZNF292, NEDD4L, ATP11A, MRPS35, CCDC47, DIS3, ARRDC3, PYGL, TFPI, PGRMC2, COPS5, GRSF1, BBLN, OGFR, PPP1R15B, TUBB2A, NDUFA12, PPP1R13L, GALNT14, GET3, ISOC2, BCAM, CLINT1, RBBP8, THAP4, TNFSF9, SMDT1, ALPK2, LSM6, ADI1, KRABD3, PHYH, IGBP1, NDUFA13, TP53I3, ING2, ANK3, FNIP2, GPX4, NFIC, BTG2, SUCLG2, NAMPT, RHOB, ZFP36L2, FBXL5, POLR2L, PMM1, SYNE2, RNF130, STOM, GID8, LMNA, LSM5, SERTAD1, PLAAT4, NGDN, MTIF3, ATP5MK, PRRC2C, ENO2, EVA1C, EBPL, COTL1, TMEM123, ETFB, TSR3, HILPDA, EEF1A1, STUB1, HSDL2, MED28, FAM120AOS, CCNY, ATXN7L3B, LYPLAL1, HMGB1, TCN2, SAP30, MICOS10, COL4A2, JMJD6, HSD3B7, CDK5RAP3, ZNF622, WDR33, RCN2, HSPB8, PHKA2, LITAF, AP2S1, EPCAM, TBC1D9B, PURA, NDUFB1, BRD2, SEC61A1, COX7A2, POLD2, MED13L, ADIPOR1, RAB2A, TAF1D, SORL1, TAPBP, B9D1, EGFR, PNRC2, YTHDC1, CYP20A1, MBNL1, MT-CO3, ATP5ME, H3-3B, DDT, CHMP1B, MIF, SNX2, NDUFV3, HNRNPD, NCOR1, SEC63, ENY2, COX6C, ADH5, SERPINB1, NDUFB10, GDF15, KIF21A, NDUFC2, ST8SIA4, CETN3, C1R, STAMBP, CLEC18A, OAZ2, PNKD, RRAS, CNKSR3, PLAGL1, CHCHD5, KMT2A, HAPSTR1, SMIM30, POLR2K, TIMM10, COX20, NDUFS5, UQCR10, RPF2, PSMB3, RTN4, MDH1, GPN3, TUG1, NIT2, RBBP6, EEF2, SLC25A11, NDUFA3, SPTAN1, ANXA1, DNTTIP2, AKAP12, FIS1, BRI3, SNRPG, CCNB1IP1, IGFBP7, PABPC1, DHRS7, MTR, DNAJA1, DENR, TAP1, GRINA, THRAP3, DUSP3, TTYH3, EMC6, PLPP3, BCL7B, SNRPB2, NBEAL1, ADGRG1, POGZ, PIM3, MRPL21, GCA, YWHAE, BLOC1S4, HIF1A, RDH14, PRRC2A, SF3B5, COX4I1, SH3BGRL3, PFDN4, COQ4, TXNDC15, PSENEN, BFAR, AAMP, SKIL, PSMB9, NOP53, BLVRA, MRNIP, IRF1, ARID5B, IRF2BP2, CX3CL1, CHIC2, ALKAL2, MRPL12, LAMTOR1, VASN, MT-ND2, RCAN1, IRS2, TMX4, H2BC5, SIRPA, DNAJB1, GUSB, UBE2M, FTL, UBE2L3, DCXR, ANKRD37, HCFC1R1, SFPQ, DRAP1, TUBA1C, KDM6B, SLC38A2, BCL2, CORO1C, SPAG7, CA2, ZC3H12A, MDM2, GALNT11, MRPL39, RNF186, PPP4R3B, UBR4, CYP2J2, ARL2, C11orf96, CCT4, PNPLA4, BTF3, AHR, C1orf122, DDIT4, XBP1, GBP1, MRPL1, HSPA1A, HEXB, ABLIM3, PSMG4, ATP5PF, PTBP1, KLHL36, GLUL, CMC1, LGR4, CAPZA1, NMI, PLPP1, LTBR, CAPZB, H2AX, PLEKHA2, COPRS, ARL3, GEM, MRPL50, DDX3X, PLK3, NR4A1, ATG12, HSPA5, VAMP8, MIOX, PLEKHA3, EMG1, WDR54, SAT2, ERBB3, MAT2A, INTS6, ZBTB38, NFKBIL1, GLOD4, SRP9, CD74, IFIT1, TRAPPC6A, ASPA, HLA-DQB1, SYNPO, TMA7, ZDHHC4, SMIM24, URM1, SERF2, TRMT112, PHIP, NRP1, TSTD1, CCL28, WEE1, FKBP2, SLC39A14, DDAH1, SGCB, FKBP5, LIMA1, CDV3, SLC15A4, TM4SF1, RAB20, UCHL3, MKNK2, LGALS2, GSPT1, RETREG2, CCNI, HGD, PFN2, VWF, PDZK1IP1, ADAM9, MRPL33, TAF10, A2M, PRDX3, C19orf53, ARID5A, PLBD1, CYTH2, ATP2A2, BLOC1S1, RHOC, NDUFA6, CHD1, C19orf33, MCL1, MACF1, KLF10, SLC5A12, MRPL43, TSLIG1, BDP1, BKGD, TSPAN3, BHMT, GTF2H5, UBE2S, HINT2, ARPC4, NFIL3, PCMTD1, CLDND1, CLDN3, CTSF, KIF22, SLC2A3, YBX3, PFDN6, SNX27, NFKBIA, TM4SF18, ATP6V1D, POLR2J, RPL22L1, SCAMP2, SDC4, IL6R, USP9X, RRAGD, PET100, SCFD1, SPAG9, TOX4, ROCK1, PTRHD1, LOX, TMEM170A, PSMB6, TDP2, DYNC2LI1, CREG1, SQSTM1, ZRANB2, RIT1, ANP32E, MACROD1, TPGS1, COMMD10, COA4, HLA-DMA, SPRYD7, ISG15, SLK, BABAM1, MRPS11, ETS2, PGF, LSM1, GOLGA7, STMN1, RPS27L, ARFGAP3, PARP14, SH3BGRL, C5orf15, PDK2, GABARAPL1, PIN1, RWDD4, GLYAT, FOXO3, LSM3, NBL1, HSPB2, EMX2, SOCS3, ASRGL1, PIM1, HLA-A, FDPS, HSPH1, TNS3, CALM1, CHORDC1, SRSF9, STAU1, LDAF1, MT-ND1, TRAF4, PFKFB3, CAMK2N1, ALDH2, PCMT1, RNF115, SKIC3, TGFA, DPM3, TNFRSF10D, MSRB1, ELOB, TOMM40, UBXN6, IFT43, ZFAND6, IGFBP4, RPS4Y1, CD70, PPCS, UQCRH, PEPD, U2AF1, ID4, UPF3A, FABP3, BCL3, HLA-B, IGF1R, TATDN1, GCSH, ATG101, EDN1, TMSB10, MT-ATP6, TMCC1, PBLD, NUTF2, ARF6, LGALS1, TCEA2, TPR, SCD, PLCB1, LAMA5, DYNLRB1, FRA10AC1, TALDO1, SLU7, TERF1, GIPC2, MAP1LC3B, EDF1, IGFBP6, TRIM22, PLSCR1, COX7A1, PKIG, MRPL10, ALDH6A1, NDUFB2, MRPL57, AMD1, MRPL40, RALBP1, CNN3, BOLA3, USP22, HSPA1B, GOLIM4, PPP1R16A, CIAO2B, EGR1, ARPC3, SBNO1, HLA-DRA, ATF3, DEFB1, CP, ARPC5, EIF5, MGMT, MT-ND4L, P4HA2, STAT3, CEBPD, ATP6V0D1, SAMM50, ATP5MF, CLU, EIF5A, GUCD1, CXCL14, SERINC1, DNAJC1, UQCC2, GNB2, MRPL27, TNFRSF10B, TNIP2, TNFRSF1A, FEM1C, RPS2, RNF7, OSER1, ATF4, DECR1, JUNB, EIF4E2, PER2, LSM4, CYLD, BIRC3, FBXL15, NDUFS1, SAFB, GTF2B, MRPL13, PCF11, RGS1, PNN, HERPUD1, PLOD2, TXN, SCP2, GPR137B, NDUFA11, ZNF331, DNAJC8, H2AC6, RAB4A, CA9, APOL6, ANKRD12, MT-ATP8, SNRPF, COX7C, BAZ1A, ATP6V1E1, ATP5MJ, SAR1B, TINAG, LGALS3BP, UBA1, GANAB, GPX3, C5orf24, HLA-DQA1, EGLN1, AHNAK, HK2, ATP5IF1, VCAN, ZNF24, NR4A2, AURKAIP1, TRIM28, ZC3HAV1, KISS1R, MORF4L1, GPX1, GSTA2, PSMG1, TMEM256, ZNF581, ANAPC11, FSTL3, DYNC2I1, SAP18, ADPRS, TYMS, AOC1, CD24, CLEC18C, NOL7, PMEPA1, AQP3, RHEX, DCTPP1, SNRPC, HLA-C, JOSD2, DNPH1, OCEL1, TOPORS, SNX29, TMEM126A, CKLF, RRBP1, RBBP4, LACTB, BAX, MIDN, BPHL, TYMP, NSL1, ATP6V1F, ZNF395, SCOC, SAV1, NOLC1, SHARPIN, MSRA, CWC27, LY6E, STAP2, PTP4A1, ARL4A, PHB1, GHITM, COL23A1, RHOBTB3, ZNF511, BROX, NDUFA7, WDR13, ITGAV, ARL5B, PLVAP, TGFB1, MRPS34, PER1, PPP1R3B, ECHDC3, RELA, PTS, RBPMS, AK6, POP7, HLA-DPA1, LRP10, SERPING1, RTCB, KLF4, MAPKAPK2, AKIRIN1, PMP22, ELP2, TGM2, AQP1, TOMM5, CAVIN1, HOXA4, HOOK2, COL18A1, C6orf89, CHCHD1, RSBN1L, RPN2, PRPF8, SAMD4B, STX7, PHPT1, PPP2CB, BTG1, AFF4, TARS1, GCHFR, PDCD5, H4C3, TEAD1, CYP3A5, COPE, BRD4, MOCS2, NECTIN2, TRIM56, ZFP36, AKR7A2, MICU1, NDUFB3, TMEM258, PPIL3, VAMP3, CSRNP1, HMGB2, RNASEH2C, JUND, M6PR, ARIH1, PSMB7, EPAS1, SLC47A1, KDELR2, RBM7, ZEB2, HSD17B10, KHDRBS1, LUC7L2, BORCS7, RGS14, HIGD1A, SERPINA1, LRRFIP2, MRPS33, TGIF1, TIMM8B, RRAGC, CREBRF, PEA15, OS9, DECR2, TMEM167A, MYL6, UGCG, EIF4A3, TNIP1, QTRT1, SLC3A1, CLPTM1, ELF3, MKKS, CSTB, SEC61B, RNF187, TUBA1A, CLIP1, ANAPC13, TGOLN2, PFDN1, ZNHIT1, MGLL, IFT22, PIN4, AIP, RPS19BP1, FXYD2, FDX1, PRPF40A, ARID4B, CZIB, MRPL47, MRPL42, LONP2, MRPS12, MLF1, CRYZ, BTBD7, RPL21, EXOSC5, CFLAR, LSM8, CTBS, SOD1, FBXO21, CAVIN3, TOB2, STAT6, THOC7, NDUFS8, MAOA, UBE2J1, TNFRSF21, PABPC4, OST4, RETREG1, FOSL2, SNU13, NXPH4, NFE2L2, POLR2A, RNF126, AATF, TIMMDC1, PDCL3, NEU1, RAB11FIP3, WTAP, NUDT16, RSBN1, SMARCA5, CMC2, EPSTI1, MT1M, HMGN2, ASNSD1, UBE2N, ZCCHC10, DDX50, SOD3, PRXL2C, EPHX2, STMP1, SMYD2, ACOT7, SLC6A3, IL6ST, APOL1, NDUFAF3, TJP2, TSC22D1, SREK1IP1, CCT5, TLN1, TNS1, BHMT2, A4GALT, DARS1, PAF1, ZNF274, SPPL2A, RAP1B, PCBD1, SGMS2, SLC5A10, NDUFS2, COX6A1, TIMCC, FTO, LAMTOR2, CDC42EP4, FGFR1, MRPL18, ARMC10, CDKN1A, PSMA5, RGCC, RNF145, PXDC1, PSMD3, LAMTOR5, TSPO, CTDSP2

Column: 41467_2025_62135_MOESM4_ESM.xlsx-Suppl_Fig_4b-Unnamed_1
Genes (85): SH3GLB1, PIK3R3, RRAS2, EIF2AK3, TP53INP2, PRKACB, PIK3R1, TANK, MTOR, PRKAA2, MAP2K1, RRAGD, MAPK9, UVRAG, SNAP29, MAP3K7, ATG2A, TSC2, PDPK1, AMBRA1, MAPK8, LAMP2, EIF2S1, ATG4A, BECN1, GORASP1, VPS11, ATG7, TSC1, RPS6KB1, ATG2B, PIK3CB, PIK3CA, MRAS, EIF2AK4, PRKCQ, PIK3CD, AKT3, RAB33B, NBR1, NRAS, DEPTOR, MAPK1, ULK2, IGF1R, ERN1, ATG5, PPP2CB, VPS41, RAB39B, VPS39, WDR45B, EPG5, ATG4C, CALCOCO2, WDFY3, CFLAR, BNIP3, MTMR3, PLEKHM1, C9orf72, ATG14, ITPR1, BIRC6, TRAF6, RB1CC1, IRS1, PTEN, TBK1, PIK3C3, ZFYVE1, KRAS, MTMR4, PRKAA1, STX7, SMCR8, OPTN, PIK3R4, WIPI1, MAPK10, BCL2, RRAGB, HIF1A, DAPK1, RPTOR

Column: 41467_2025_62135_MOESM4_ESM.xlsx-Suppl_Fig_4b-Unnamed_2
Genes (32): PIK3R4, RAB8A, ULK2, WDFY3, NBR1, PRKACB, CALCOCO2, ATG14, RPS6KB1, PPP2CB, UVRAG, TRAF6, STX17, PIK3CB, RRAS2, PIK3C3, CFLAR, RRAGD, PTEN, YKT6, AKT3, BCL2, ATG9A, PIK3R3, PRKAA2, MAP3K7, SNAP29, ATG2B, VPS39, IGF1R, TSC1, OPTN

Column: 41467_2025_62135_MOESM4_ESM.xlsx-Suppl_Fig_4b-Unnamed_3
Genes (85): VPS39, AMBRA1, NBR1, ATG16L2, PIK3CD, MTMR4, PRKCQ, CAMKK2, ATG4D, STX17, ATG16L1, MAP2K1, AKT3, BECN1, PIK3R4, TP53INP2, GORASP2, ATG13, AKT1, C9orf72, RAB7B, NRAS, MTMR14, UVRAG, LAMP2, ERN1, EIF2AK3, AKT2, SUPT20H, VPS18, PDPK1, MLST8, RRAGD, RPS6KB2, ULK1, RAB8A, MRAS, ATG14, RRAGB, GORASP1, PRAP1, WIPI1, ATG9A, LAMP1, EPG5, PRKAA1, RAB33B, PIK3CB, VPS16, ATG2A, MTOR, TBK1, DAPK1, PIK3R3, RPTOR, RAB39B, TRAF6, BCL2, MTMR3, ATG4C, STK11, TSC1, MAPK8, MAPK9, GABARAP, PLEKHM1, ATG4A, TSC2, STX7, ATG7, SMCR8, PIK3R1, ATG101, ZFYVE1, SNAP29, VPS11, AKT1S1, DEPTOR, PRKCD, PRKACA, ULK2, RAF1, PRKACB, IGF1R, MAPK1

Column: 41467_2025_62135_MOESM4_ESM.xlsx-Suppl_Fig_4b-Unnamed_4
Genes (46): CALCOCO2, PIK3CD, NRBF2, DEPTOR, RPS6KB1, MLST8, HMGB1, GABARAPL2, TBK1, RAB33B, EIF2AK4, ATG16L1, STX17, MAP2K1, PIK3R1, PRKAA2, TANK, SNAP29, NBR1, MRAS, BIRC6, ATG4A, VPS11, TAX1BP1, PRKACB, ATG7, RPS27A, MAP1LC3B2, PIK3C3, SH3GLB1, BNIP3, WIPI2, ITPR1, MAPK8, PIK3CA, ATG10, VMP1, RAB8A, ATG4B, SMCR8, ATG4C, UVRAG, CFLAR, EIF2S1, RRAGB, ATG13

Column: 41467_2025_62135_MOESM4_ESM.xlsx-Suppl_Fig_4b-Unnamed_7; 41467_2025_62135_MOESM4_ESM.xlsx-Suppl_Fig_4b-Unnamed_19; 41467_2025_62135_MOESM4_ESM.xlsx-Suppl_Fig_4b-Unnamed_25
Genes (37): PIK3R3, PRKAA2, TBK1, STX17, RPS6KB1, PIK3R1, ATG14, DEPTOR, IGF1R, RAB33B, PIK3CD, VPS11, MAP2K1, UVRAG, AKT3, PIK3CB, PRKACB, NBR1, ULK2, ATG7, ATG4A, SNAP29, RRAGD, MAPK8, VPS39, MRAS, PIK3R4, TRAF6, ATG4C, BCL2, SMCR8, CFLAR, PIK3C3, RAB8A, RRAGB, TSC1, CALCOCO2

Column: 41467_2025_62135_MOESM4_ESM.xlsx-Suppl_Fig_4b-Unnamed_14
Genes (40): RAB33B, MAP2K1, CALCOCO2, NBR1, RPS6KB1, ATG7, MRAS, SMCR8, SQSTM1, ULK2, ATG14, BCL2, TRAF6, PIK3R3, RRAGD, STX17, AKT3, PRKAA2, CFLAR, PIK3R1, IGF1R, PIK3C3, RRAGB, TSC1, SNAP29, PRKACB, PIK3CB, MAP1LC3B, TBK1, ATG4C, VPS39, VPS11, DEPTOR, PIK3CD, UVRAG, RAB8A, ATG4A, GAPDH, PIK3R4, MAPK8
